Paper: PMC9034607 (part 1 of 5)
Gene lists read by software from the paper's tables and supplementary files (Rummagene). Names were converted to human gene symbols, whatever the organism studied; row order is not kept.

Column: 12864_2022_8544_MOESM13_ESM.csv--Gene_ID
Caption: the same stage and temperature, including the influence of the temperature switch (Supplemental Table S**12**)  Additional file 13: Table S12. Genes differentially expressed between stage 9 ovotestes and stage 9 control testes. Ovotestes produced at stage 9 up-switched at stage 6 and the ovotestes from the 36 °C controls were grouped. A log-fold change cut-off of − 1 to 1 and P-value cut-off of 0.01 was applied. The “direction” column indicates genes that were upregulated in the testes compared with ovotestes (negative log-fold changes), and those that were upregulated in ovotestes compared with testes (positive log-fold changes)
Genes (1847): A4GALT AANAT ABAT ABCC5 ABCC9 ABHD11 ABHD15 ABHD2 ABL1 ABLIM1 ACAD8 ACADSB ACAP2 ACAT1 ACBD5 ACE ACER2 ACIN1 ACP1 ACSBG2 ACSF2 ACSL4 ACTR1A ACVR2A ACY3 ADAM10 ADAM11 ADAM17 ADAMTS10 ADAMTS15 ADAMTS17 ADAMTSL4 ADAMTSL5 ADARB2 ADCY3 ADCY8 ADCYAP1R1 ADGRB1 ADGRB2 ADGRG1 ADRA2A AEBP1 AFAP1L2 AFDN AGAP3 AGMAT AGPAT3 AGPAT5 AGR3 AGRN AIF1L AK7 AKAP14 AKAP3 AKT1 AKTIP ALDH2 ALK ALKAL2 ALKBH8 ALPK3 ALYREF AMER2 AMH AMPD3 AMZ2 ANGPT2 ANGPT4 ANGPTL2 ANK3 ANKLE1 ANKRD23 ANKRD28 ANKRD37 ANKRD65 ANKRD9 ANKS1A ANLN ANTXR1 ANXA7 AP1G2 AP1S2 AP2B1 AP3S1 AP4S1 AP5M1 APBB1 APBB1IP APELA APH1A APLP2 APMAP APOA1 APOF AQP3 ARB2A ARF1 ARF4 ARF6 ARHGAP19 ARHGAP21 ARHGAP28 ARHGAP30 ARHGAP31 ARHGAP40 ARHGAP42 ARHGEF1 ARHGEF10 ARHGEF12 ARHGEF17 ARHGEF9 ARID3B ARID5A ARK2C ARL1 ARL6IP1 ARL6IP6 ARPC1B ARRDC2 ARRDC3 ARSJ ARSK ARVCF ASAH1 ASB9 ASF1B ASIC4 ASNS ASNSD1 ASTN1 ASXL2 ATAD1 ATF3 ATF4 ATF7 ATP13A4 ATP1B3 ATP1B4 ATP2B3 ATP2C2 ATP6AP1 ATP6V0A1 ATP6V0E1 ATP6V1G1 ATP8B1 ATRAID ATRIP AURKA AZIN1 B3GALNT1 B3GALT1 B4GALT4 BABAM2 BAG3 BAMBI BBOF1 BCAP31 BCAS2 BCL3 BCL6 BCO1 BCORL1 BDP1 BLVRA BMP1 BMP2 BMPR2 BNIP3L BOC BOK BPNT2 BRMS1 BRSK2 BSG BTBD1 BTBD8 BUB1 BUD13 C1GALT1C1 C1QA C1QB C1QTNF2 C2CD4D C2CD5 C7 C8B CA10 CA5A CABLES2 CACNA1B CACNA1C CACNA1D CACNA1I CACNA2D3 CADM1 CADM4 CALHM6 CAMK1G CAMK2B CAMK2N1 CANT1 CAPZA1 CAPZA2 CASKIN1 CASP2 CATIP CATSPER3 CATSPERH CAV1 CAVIN2 CBFB CBR4 CBX4 CBX6 CCDC141 CCDC170 CCDC33 CCDC47 CCDC6 CCDC63 CCDC71 CCL20 CCNA2 CCNB1IP1 CCNB3 CCNE2 CD180 CD302 CD320 CD63 CD74 CD79B CD82 CD8A CD93 CDC20 CDC25C CDC42BPB CDC73 CDCA3 CDCA4 CDIP1 CDK1 CDK13 CDK14 CDK7 CDO1 CDT1 CEBPD CELF4 CENPK CENPM CENPN CENPT CEP162 CEP19 CEP295 CEP85 CERS3 CERS4 CETN2 CFAP251 CFAP97 CFDP1 CFP CGN CGNL1 CHAC1 CHADL CHAT CHGA CHGB CHMP4C CHMP7 CHPF2 CHRM2 CHRM4 CHRNB2 CHRNE CHST11 CIART CIP2A CIPC CISD2 CKAP4 CKS2 CLCF1 CLDN11 CLDN2 CLEC19A CLIP4 CLK4 CLN3 CLSTN2 CLSTN3 CLTRN CLXN CMIP CMPK1 CMTM5 CMTR1 CNGB1 CNIH1 CNMD CNOT10 CNOT11 CNTF CNTN1 CNTN2 COBL COBLL1 COG6 COL13A1 COL28A1 COL3A1 COL4A1 COL4A2 COL4A6 COL8A2 COL9A1 COL9A3 COLEC12 COLGALT1 COLQ COMMD9 COQ2 CPE CPEB4 CPVL CPZ CRB2 CREBRF CRELD1 CRELD2 CRH CRHR2 CRTAP CRYM CSGALNACT2 CSNK1A1 CSNK1E CSPG4 CSRNP1 CSRP1 CSRP2 CSTF1 CTDSPL2 CTHRC1 CTNNBIP1 CTSB CTSC CTSD CTSK CTSO CTSS CTSW CTXN1 CUBN CUL3 CYRIB CYSRT1 DAB2IP DACH1 DACT1 DAD1 DAG1 DBF4 DBI DCAF17 DCDC2 DCDC2B DCK DCLK1 DCLRE1B DCN DCTD DCUN1D1 DDIT3 DDIT4 DDOST DDX1 DDX20 DDX39A DEGS1 DENND2A DENND4A DEPDC1 DEPDC7 DERL1 DEUP1 DHCR24 DHCR7 DHRS3 DHRS7 DICER1 DIO2 DIXDC1 DLC1 DLGAP5 DLK2 DLX3 DMRT1 DMXL2 DNAAF4 DNAI1 DNAI3 DNAI4 DNAJA2 DNAJB11 DNAJB6 DNAJB9 DNAJC10 DNAJC15 DNAJC19 DNAJC25 DNAJC3 DNALI1 DNASE2 DNASE2B DOC2A DOCK11 DOCK5 DPM2 DPP3 DPP4 DPY19L4 DPYSL2 DRAXIN DRC10 DRC2 DST DUSP1 DUSP16 DUSP19 DUSP23 DUSP6 DYNC1I2 DYNLRB1 DYNLRB2 DYRK3 DYTN EAPP EARS2 ECHDC1 ECHDC2 ECM1 ECT2 EEIG1 EFCAB11 EFEMP2 EFNA1 EGLN2 EGR1 EGR3 EGR4 EHD2 EI24 EIF2AK3 EIF2B3 EIF4A3 EIF4E EIF4E1B EIF4E3 EIF4EBP2 ELAPOR2 ELAVL3 ELF1 ELF3 ELOF1 ELOVL1 ELOVL2 EMB EMC10 EMC7 EMID1 EML2 EML4 EMP3 ENO2 ENOX1 ENPEP EP300 EPB41L5 EPDR1 EPHA4 EPHB3 EPHB4 EPM2A EPSTI1 ERAP1 ERBB2 ERC1 ERCC1 ERGIC1 ERLEC1 ERMN ERMP1 ERO1B ERP29 ESCO1 ESCO2 ESR1 ETNK2 ETS1 ETV2 ETV6 EVA1A EVA1B EVL EXO1 EXO5 EXOC6 EXOC7 EXOSC2 EXTL2 EZH1 F3 FA2H FAABTP FAAH2 FABP1 FADD FADS6 FAIM2 FAM13A FAM149A FAM161B FAM174A FAM178B FAM219A FAM78A FANCC FASTKD1 FATE1 FBLN7 FBN2 FBRS FBXL15 FBXL17 FBXO10 FBXO25 FBXO32 FBXO40 FBXW5 FCER1G FCSK FGD5 FGF12 FGF2 FGFR2 FHOD1 FHOD3 FILIP1 FJX1 FKBP10 FKBP11 FKBP14 FKBP15 FKBP1B FKBP5 FKBP9 FLII FLNA FLNB FMN1 FMN2 FMOD FNTA FOXJ1 FOXJ2 FOXN4 FOXO3 FRMD6 FRY FRZB FSTL1 FUS FXYD1 FYCO1 FZD4 FZD6 GAA GABARAPL2 GABBR1 GADD45A GADD45B GADD45G GADL1 GALC GALNT12 GALNT18 GALNT3 GANAB GAS2L3 GASK1A GATA2 GATAD2A GATD1 GBGT1 GCA GCNT3 GCNT7 GEMIN4 GEMIN6 GFOD1 GFRA3 GFUS GGT1 GHRH GIGYF1 GINM1 GINS1 GINS2 GJD4 GLCE GLDC GLDN GLE1 GLIPR2 GLT8D2 GLTP GLUL GM2A GMDS GMPPB GNAI1 GNAT2 GNG12 GNG4 GNG5 GNGT2 GNPDA2 GNS GORASP2 GPAA1 GPC1 GPC2 GPC4 GPD1 GPM6B GPR155 GPR157 GPR17 GPR179 GPR21 GPR37L1 GPR39 GPRC5B GPSM1 GRAMD1B GRAMD1C GRAMD4 GRB14 GREB1 GREM2 GRHPR GRIK3 GRIN3B GRK6 GRN GRPEL1 GRPEL2 GSE1 GSK3B GSN GSTO1 GTF2B GTF3C6 GTSF1 GYG2 GZF1 HAAO HAS2 HASPIN HAT1 HAUS3 HCFC2 HCRT HDHD2 HEATR4 HECTD2 HEXA HEXB HEY2 HHIPL2 HIC1 HIF3A HIVEP1 HLF HM13 HMGCS1 HMGN2 HNF4A HNRNPM HOXA3 HOXA4 HOXB3 HOXB4 HOXB5 HOXB6 HOXC6 HOXC9 HOXD4 HPCAL1 HS2ST1 HS3ST6 HSD17B3 HSD17B7 HSPA13 HSPA5 HSPA8 HSPA9 HSPB2 HSPB7 HSPBAP1 HSPG2 HTR6 HYCC2 IARS2 ICA1L ICAM5 ICE1 ICMT ID4 IDH2 IDH3A IFNGR2 IFNLR1 IFRD1 IFT27 IGF1R IGF2 IGFBP5 IGFBPL1 IGSF22 IGSF9 IGSF9B IKBKE IL12RB2 IL17B IL27RA IMPG2 ING3 INSYN2A IP6K2 IRAK4 IRF7 IRF9 IRX4 ISL1 ISOC1 ISOC2 ITGA2 ITGA4 ITGA5 ITGB1 ITGB1BP1 ITGB3BP ITGB5 ITM2A ITM2B ITM2C ITPK1 ITPKB ITPRIPL2 JAG2 JAK1 JAK3 JARID2 JPT2 KANK3 KCNB1 KCNIP3 KCNJ15 KCNJ16 KCNJ6 KCNK13 KCNK15 KCNMB4 KCNN2 KCNQ2 KCTD15 KCTD17 KDELR2 KDM4C KDM5A KDM5C KDM6B KHK KIAA1217 KIAA1671 KIAA2012 KIF15 KIF20A KIF21B KIF22 KIF7 KIFC3 KL KLF3 KLF6 KLHDC1 KLHL12 KLHL20 KMT2C KMT2E KPNA2 KPNA4 KRABD3 KRI1 KRT8 KYAT3 L2HGDH L3MBTL2 LAMC1 LAMP1 LAMP2 LAPTM4A LARP1 LARP6 LAT2 LDAF1 LDHB LDLR LEF1 LEKR1 LEPROT LEPROTL1 LGALS12 LGALS4 LGI1 LIG1 LIN52 LMAN1 LMAN2 LMBR1L LMBRD1 LMBRD2 LMF1 LMNB1 LMO7 LONP2 LOXL1 LPAR3 LRFN4 LRP11 LRP8 LRPAP1 LRR1 LRRC19 LRRC2 LRRC26 LRRC31 LRRC45 LRRC69 LRRC71 LRRC8B LRRD1 LSAMP LSM4 LSP1 LSR LTBP2 LTO1 LUM LYN LYPD6B LYSMD4 LZIC M6PR MAB21L2 MAD2L1 MAD2L1BP MAD2L2 MAF MAFF MAGI3 MAGT1 MAL MAL2 MAML3 MAMLD1 MANF MAP1A MAP2 MAP2K7 MAP3K11 MAP3K2 MAPK10 MAPK15 MAPK7 MAPRE3 MAST1 MATN2 MATN4 MBNL3 MBOAT7 MCFD2 MCM2 MCM5 MCM6 MDFIC MDGA1 MDGA2 MEAK7 MED12L MED13 MED16 MED30 MEDAG MEF2A MEF2D MEIS2 MEMO1 MET METTL1 METTL22 METTL5 METTL9 MFAP2 MFGE8 MFRP MFSD11 MFSD12 MGAT4B MGST1 MIB1 MICAL1 MICU3 MIEF1 MIMS2 MINDY2 MIOX MIPEP MIS18A MIS18BP1 MISP3 MKNK1 MKRN2 MLLT1 MLLT3 MLLT6 MLPH MMGT1 MMP15 MMP16 MMP2 MMS22L MOGS MON2 MPND MREG MRI1 MRPL10 MRPL17 MRPL51 MTCL1 MTCL2 MTMR11 MTPN MTSS1 MTUS2 MUS81 MXD4 MXRA8 MYADM MYBBP1A MYDGF MYH15 MYL2 MYL9 MYO1H MYT1 MZT1 MZT2B NAA30 NABP1 NADK NAF1 NALF2 NANOS1 NAPB NAT16 NAV2 NBAS NCAM2 NCF2 NCKAP1L NCLN NCSTN NDC80 NDFIP1 NDRG4 NDUFAF1 NDUFB5 NDUFV1 NEFL NEFM NEIL3 NEK2 NEK6 NEK7 NELFCD NFASC NFIC NFS1 NGEF NHERF2 NHERF4 NHLRC3 NID1 NID2 NINJ2 NIPA2 NIPSNAP2 NKAIN3 NKD1 NKX3-1 NLK NMBR NOL9 NOTCH1 NOTCH3 NPC2 NPDC1 NPFFR2 NPNT NPPC NPR2 NPTN NPTX2 NQO1 NR1D1 NR2F2 NR5A2 NR6A1 NRCAM NRK NRN1 NRP1 NT5C3A NUCB1 NUDCD2 NUDT5 NUDT6 NUMB NUP155 NUP35 NUSAP1 NYAP2 OAZ1 OAZ2 OCA2 ODC1 OGFOD3 OGN OLFML2A OLFML2B OLFML3 ORC2 ORC6 ORMDL1 ORMDL2 OS9 OSR1 OSTC OTOP1 OTOR OTUD3 OTULIN P3H3 P3H4 P4HB PACRGL PALB2 PAM16 PANX1 PAPSS1 PAQR3 PARP10 PARP12 PARP6 PAX5 PAX8 PBK PBX2 PC PCDH1 PCDH10 PCDH15 PCDH18 PCDH19 PCF11 PCGF1 PCLAF PCLO PCNA PCOLCE PCP4 PCSK1 PCSK5 PCYOX1 PDCD10 PDCD2 PDCD5 PDCL3 PDE2A PDE3A PDE4C PDE7A PDE8A PDGFRA PDGFRL PDHX PDIA3 PDIA5 PDIA6 PDK1 PDLIM1 PDLIM2 PDLIM3 PDZD4 PDZK1 PDZK1IP1 PDZRN3 PELI1 PELI3 PELO PELP1 PER1 PERP PFKFB3 PFKP PGAP3 PGBD5 PGR PGRMC2 PHGDH PHPT1 PHYHIPL PIEZO1 PIGC PIGS PIGT PIK3C2B PIK3R3 PIK3R6 PIMREG PIN1 PIPOX PITPNM2 PJA2 PKD1 PKDCC PLA2R1 PLBD1 PLCB1 PLCL2 PLEK2 PLEKHA1 PLEKHA6 PLEKHJ1 PLEKHM3 PLIN2 PLK4 PLPP3 PLS1 PMEPA1 PML PMM2 PMPCB PNKP PNP PNPLA2 PNRC2 POC1A PODXL2 POFUT1 POLD2 POLM POP1 POSTN POU3F3 PPARD PPIB PPIC PPIL1 PPM1J PPM1L PPM1M PPP1R1B PPP1R2 PPP1R35 PPP1R37 PPP2CB PPP2R2A PPP2R2B PPT1 PRDM4 PRDM5 PRDX4 PRDX6 PRELID3A PRKCB PRKCSH PRLH PRODH2 PROS1 PROX1 PRPF8 PRR11 PRR15 PRR35 PRRT1 PRSS23 PRSS35 PRXL2A PRXL2B PRXL2C PSAP PSD4 PSMA2 PSMA5 PSMA6 PSMB1 PSMB4 PSMC5 PSMD14 PSME4 PSPH PSTPIP2 PTCH2 PTCRA PTGS1 PTH1R PTK7 PTN PTP4A1 PTPN11 PTPRB PTPRU PTPRZ1 PWP1 PWP2 PXYLP1 PYGL PYGO2 QSOX2 R3HDM2 RAB11B RAB15 RAB18 RAB1A RAB21 RAB22A RAB24 RAB3GAP1 RAB3GAP2 RAB5A RAB9B RABAC1 RABEP1 RABGGTA RACGAP1 RAD51 RAD51C RALY RAMP2 RANBP1 RAP1GDS1 RAP2B RARA RARRES1 RARS2 RASA4B RASD1 RASIP1 RASL11B RASSF10 RAX2 RBM10 RBM20 RBM28 RBM39 RBM6 RBM7 RBP5 RCBTB1 RCN2 RCN3 RCSD1 RDH8 REEP3 REEP5 RELA RELN RERGL RET RETN REXO4 REXO5 RFC4 RFC5 RFESD RFK RFTN2 RFX7 RGL3 RGMA RGS1 RGS10 RGS17 RGS2 RHBDD3 RHBDF1 RHBDL1 RHBDL3 RHCG RHOA RHOBTB1 RHOC RIBC2 RIC3 RILP RILPL1 RIOK2 RIOK3 RIPPLY2 RMDN2 RNASEH2B RNASEK RNASEL RNF13 RNF139 RNF212 RNF39 RNFT2 ROBO3 RPA1 RPF1 RPN1 RPN2 RPP38 RPRM RPS16 RPS6KA4 RPS6KA6 RPUSD1 RRAS2 RRM1 RRM2 RSPH14 RSPRY1 RTBDN RTF2 RTN3 RUVBL2 RXRG RYR2 S100A1 SACK1D SACK1G SAMD4A SAMD7 SAMHD1 SAP130 SAP18 SAPCD1 SAPCD2 SAR1A SAT1 SCAMP1 SCAMP5 SCARF1 SCCPDH SCG5 SCPEP1 SDC1 SDC2 SDC3 SDF2L1 SDK1 SDK2 SEC11C SEC14L1 SEC22B SEC24C SEH1L SEL1L SELENOF SELENOH SELENOM SELENOP SELENOS SELPLG SEMA4G SENP2 SERINC3 SERINC5 SERPINB5 SERPINE2 SERPINI1 SETD7 SFRP2 SFSWAP SFT2D1 SFXN1 SFXN3 SGMS1 SGPP1 SH2D3C SH3BGRL SH3BP4 SH3BP5 SH3TC2 SH3YL1 SHANK2 SHCBP1 SHISA8 SHISAL2A SHOX2 SIGMAR1 SIK1 SIRT3 SKA2 SKIC8 SKIL SKP2 SLBP SLC12A1 SLC12A3 SLC13A1 SLC15A5 SLC16A1 SLC16A4 SLC16A5 SLC16A9 SLC1A1 SLC1A5 SLC20A1 SLC22A23 SLC23A1 SLC25A12 SLC25A20 SLC25A25 SLC25A28 SLC25A36 SLC25A47 SLC26A1 SLC27A6 SLC2A13 SLC30A5 SLC30A7 SLC30A8 SLC34A1 SLC35A1 SLC35B1 SLC35D3 SLC35F1 SLC35F4 SLC35F6 SLC35G2 SLC35H1 SLC37A4 SLC38A1 SLC39A3 SLC39A6 SLC39A7 SLC39A8 SLC44A2 SLC44A3 SLC44A5 SLC4A4 SLC4A5 SLC4A7 SLC5A12 SLC5A2 SLC60A2 SLC66A2 SLC6A19 SLC7A13 SLC7A14 SLC7A3 SLC7A6 SLC7A6OS SLC7A7 SLC8A3 SLCO1C1 SLCO5A1 SMAD1 SMAD4 SMARCAL1 SMDT1 SMIM14 SMIM19 SMIM24 SMOC2 SMOX SMU1 SNAI3 SNAPIN SNCAIP SNPH SNRK SNRPA1 SNTN SNU13 SNX18 SNX3 SNX7 SOCS5 SOD1 SOD2 SORBS2 SORT1 SOWAHB SOWAHC SOX10 SOX12 SOX30 SOX4 SOX7 SOX9 SPAG7 SPARC SPATA2 SPATA7 SPC24 SPC25 SPCS2 SPIDR SPINK2 SPMIP10 SPOCK2 SPOCK3 SPOUT1 SPPL2B SPRED1 SPRY2 SPRYD3 SPTBN2 SPTSSA SQOR SRC SREBF1 SRP54 SRPX SRRM3 SRRM4 SRSF9 SSPN SSR1 SSR2 SSR3 SSR4 SSTR1 ST18 ST3GAL1 ST8SIA5 ST8SIA6 STAC2 STAR STARD3NL STARD7 STAT2 STAT3 STAT6 STK17A STK17B STT3A STUB1 STX16 STX18 STX1A SULF1 SULT2B1 SUSD2 SUSD3 SVEP1 SYN3 SYNGR2 SYP SYPL2 SYS1 SYT10 SYT16 SYT5 SYTL1 SYTL3 TACR2 TAF11 TAF12 TAGLN2 TAGLN3 TALDO1 TAPBP TARS3 TBC1D15 TBC1D25 TBKBP1 TBL2 TBP TCEA2 TCF19 TCF4 TCF7L1 TCF7L2 TCN2 TDP2 TECR TEKT5 TENM1 TENT5A TESC TET3 TEX26 TEX261 TEX28 TFAP2A TFAP2B TFDP1 TFEB TFEC TFPI TGFB1 TGFBI TGFBR3L TGIF1 TGOLN2 THG1L THOC1 THOC6 THPO THRA TIAM2 TICRR TIPRL TJP2 TK1 TKT TLNRD1 TM2D1 TM2D2 TM2D3 TM9SF1 TM9SF2 TM9SF3 TMBIM6 TMC6 TMED10 TMED2 TMED6 TMED9 TMEFF1 TMEM109 TMEM116 TMEM132C TMEM14A TMEM165 TMEM167A TMEM175 TMEM178A TMEM18 TMEM213 TMEM215 TMEM269 TMEM278 TMEM33 TMEM38A TMEM39A TMEM50A TMEM59 TMEM63A TMEM63B TMEM63C TMEM74 TMEM9 TMEM97 TMEM98 TMEM9B TMOD4 TMSB4X TMTC2 TNFAIP6 TNIP1 TNK2 TNNI3 TOB2 TOGARAM1 TOMM5 TOMM70 TOP2B TOP3A TOR1AIP1 TOR2A TPP1 TPRG1L TPX2 TRABD2A TRAM1 TRAPPC8 TREX2 TRIB2 TRIM13 TRIM54 TRIM62 TRIM63 TRMT10B TRMT2A TRNAU1AP TRPS1 TRPV1 TRPV3 TRPV4 TSC22D2 TSHZ3 TSKU TSPAN16 TSPAN3 TSPAN5 TSSC4 TTBK1 TTBK2 TTC14 TTC24 TTK TTLL10 TTYH1 TUFM TUSC1 TUSC2 TUT4 TWF1 TWSG1 TXNDC5 TXNIP TYMP TYMS UBE2B UBE2D2 UBE2E3 UBE2G2 UBE2H UBQLN1 UCKL1 UCN UFC1 UGCG UGGT2 ULK2 UNC13C UNC80 UNC93A UPB1 UPRT USP22 USP49 USP6NL USP8 UTP23 UXS1 VAMP4 VAMP8 VAT1 VAT1L VDAC2 VDR VEGFA VGF VMAC VPS13A VPS37B VPS41 VSTM2B VWA1 VWC2 WARS1 WBP2NL WDR25 WDR41 WDR74 WDSUB1 WEE2 WFIKKN2 WHAMM WIF1 WIPI1 WIZ WLS WNT16 WNT6 WSB1 WWTR1 XBP1 XDH XKR4 XKR6 XPO4 XPOT XPR1 XXYLT1 YAF2 YIPF3 YIPF4 YTHDF1 YTHDF2 YWHAB YWHAG YWHAQ YWHAZ ZBTB12 ZBTB38 ZBTB4 ZBTB43 ZBTB6 ZBTB7A ZC2HC1A ZC3HC1 ZC4H2 ZDHHC19 ZDHHC2 ZDHHC3 ZDHHC7 ZFAND5 ZFP36 ZFP36L2 ZFYVE21 ZFYVE27 ZG16 ZHX3 ZNF341 ZNF365 ZNF366 ZNF367 ZNF395 ZNF407 ZNF408 ZNF414 ZNF469 ZNF516 ZNF609 ZNF646 ZNF703 ZNRF1 ZPLD1 ZSWIM4 ZSWIM6

Column: 12864_2022_8544_MOESM14_ESM.csv--Gene_ID
Caption: in testes compared with ovotestes, and 557 in ovotestes compared with testes (Supplemental Table S**13**)  Additional file 14: Table S13. Genes differentially expressed between stage 9 ovotestes and stage 9 ovaries (controls and pre-switch stage 9 36 °C from the mid-development switch regime samples were grouped). Ovotestes produced at stage 9 up-switched at stage 6 and the ovotestes from the 36 °C controls were grouped. A log-fold change cut-off of − 1 to 1 and P-value cut-off of 0.01 was applied. The “direction” column indicates genes that were upregulated in the ovaries compared with ovotestes (negative log-fold changes), and those that were upregulated in ovotestes compared with ovaries (positive log-fold changes)
Genes (1850): AAGAB AAK1 AARS2 AASDH ABCB11 ABCB5 ABCB9 ABCF1 ABHD11 ABHD15 ABLIM3 ACE2 ACKR5 ACP1 ACP5 ACSBG2 ACTA2 ACTN2 ACTR1A ACTR2 ACVR2A ACVR2B ADAM10 ADAM17 ADAMTS10 ADAMTS15 ADAMTS9 ADAMTSL2 ADARB2 ADCY3 ADCY4 ADGRA2 ADGRB1 ADGRG2 ADIRF ADM2 ADORA2B ADSL AFAP1L2 AGBL3 AGK AGRN AGRP AGT AIFM2 AK9 AKAP14 AKAP5 ALAS1 ALDH1A3 ALKAL2 ALKBH8 AMDHD1 AMOT AMZ1 ANAPC15 ANGPTL3 ANKAR ANKRD1 ANKRD13A ANKRD13C ANKRD37 ANKRD42 ANKRD6 ANKRD65 ANKS4B ANO5 ANOS1 ANP32B ANXA5 AP1G2 AP2M1 AP3M1 AP4B1 AP4S1 AP5M1 APBB1IP APCDD1 APIP APLNR APMAP APOA1 APOC3 APOE APP APPL1 AQP3 AQP8 ARAP3 ARF1 ARF4 ARF6 ARG2 ARHGEF2 ARL14EPL ARL6IP4 ARL8B ARMC9 ARPP21 ARRDC3 ARSK ARTN ASB15 ASB18 ASB4 ASB7 ASF1B ASXL2 ATF3 ATF6B ATF7 ATG4C ATOSB ATP10A ATP12A ATP13A1 ATP1A3 ATP1B3 ATP1B4 ATP2B3 ATP2C2 ATP6AP1 ATP6V1A ATP6V1C2 ATP8A2 ATP8B1 AVPR1A AZI2 AZIN1 B2M B3GNT5 B3GNT8 B4GALNT4 BACH1 BASP1 BBOF1 BCAP31 BCAS3 BCL2 BCL2L11 BCL2L13 BCL3 BCL9 BEST2 BEST3 BEST4 BHLHE41 BICC1 BIN1 BIN3 BMP2 BNC2 BNIP3L BORCS6 BPNT1 BPNT2 BRAT1 BRD8 BRDT BRF2 BRINP3 BRMS1 BRPF3 BRSK1 BRSK2 BSND BSPRY BTBD7 BUB3 BUD13 C1QL2 C1QTNF12 C1QTNF3 C8A C8B C8G C9 CA11 CACNA1B CACNB4 CADM2 CADPS CALHM6 CALM1 CALML4 CAMK2B CAMK2N1 CAP1 CAPN8 CAPRIN1 CAPS CAPZA1 CAPZA2 CARM1 CASP2 CASP6 CATSPERT CAV1 CBFB CBLN1 CBX3 CBY1 CCAR2 CCDC117 CCDC136 CCDC137 CCDC141 CCDC142 CCDC146 CCDC149 CCDC167 CCDC178 CCDC27 CCDC3 CCDC39 CCDC40 CCDC47 CCDC57 CCDC6 CCDC60 CCDC68 CCDC7 CCDC80 CCK CCL20 CCM2L CCN1 CCN2 CCNA2 CCNB1 CCNF CCNYL1 CCR7 CCSER2 CD151 CD164 CD180 CD248 CD320 CD34 CD37 CD44 CD63 CD74 CD8A CD96 CDA CDC40 CDC73 CDCA3 CDCA5 CDH6 CDIP1 CDK4 CDK5R2 CDK7 CDKL5 CDKN1A CDON CDR2L CEBPB CEBPD CENPE CENPM CEP57L1 CEP85 CERCAM CERS3 CFAP161 CFAP184 CFAP221 CFAP74 CFDP1 CGGBP1 CGN CGNL1 CHAMP1 CHAT CHD2 CHGA CHGB CHKB CHMP4B CHORDC1 CHRDL1 CHRFAM7A CHRM3 CHRM5 CHRNA1 CHRNB4 CHRNE CHST15 CIART CIB2 CIBAR2 CIDEB CIPC CKAP4 CLASP1 CLASRP CLCF1 CLCN1 CLCN6 CLDN15 CLDN16 CLDND1 CLEC11A CLEC14A CLGN CLK3 CLN5 CLPTM1 CLSPN CLSTN3 CLTRN CLYBL CMBL CMKLR1 CMSS1 CMTM6 CNEP1R1 CNGA2 CNIH1 CNIH2 CNKSR1 CNN3 CNOT7 CNP CNPY1 CNPY2 CNTN1 CNTN6 COL15A1 COL1A2 COL21A1 COL28A1 COL9A1 COL9A2 COL9A3 COLGALT1 COLGALT2 COPB2 CORIN CP CPD CPEB4 CPLX3 CPLX4 CPN1 CPPED1 CPVL CRABP1 CRACD CREG1 CRK CRKL CRTAM CRTAP CRYBA1 CRYL1 CS CSDE1 CSF1 CSGALNACT2 CSK CSMD1 CSNK1A1 CTBP2 CTDSP2 CTDSPL2 CTHRC1 CTLA4 CTNNA1 CTNNB1 CTSA CTSB CTSH CTSO CTU2 CTXN1 CUL3 CUL4B CUL5 CWC22 CXADR CYGB CYRIB CYSRT1 DAAM1 DAW1 DAXX DAZAP2 DBT DBX2 DCBLD1 DCC DCDC2 DCK DCLRE1C DCP2 DCST1 DCUN1D1 DCUN1D3 DDRGK1 DDX1 DDX10 DDX20 DDX24 DDX4 DDX43 DDX54 DDX6 DECR1 DEDD2 DENND10 DENND2B DENND2D DENND4A DEPDC7 DESI2 DEUP1 DGKA DGKI DHRS7 DHRS7C DHX35 DIPK1C DISP3 DKC1 DKKL1 DMC1 DMPK DNAAF3 DNAAF5 DNAH12 DNAH9 DNAI3 DNAJA1 DNAJA2 DNAJB1 DNAJB11 DNAJB13 DNAJB6 DNAJB9 DNAJC15 DNAJC17 DNAJC6 DNASE2 DNASE2B DNTTIP1 DOCK3 DOK1 DPCD DPF1 DPP3 DPP4 DPY19L4 DPYS DRC8 DRP2 DSCAML1 DSEL DTNBP1 DTWD1 DUSP1 DUSP23 DUSP3 DUSP6 DUSP9 DYDC1 DYM DYNC1I1 DYNC1I2 DYNC1LI2 DYNLL2 DYRK2 DYSF DYTN EBAG9 EDEM3 EEF1E1 EEF2K EEFSEC EFCAB6 EFCAB9 EFEMP1 EFEMP2 EFHC1 EFNA3 EFNA5 EFNB1 EFNB2 EFTUD2 EGR1 EGR3 EHD4 EHF EIF4A1 EIF4A3 EIF4E EIF4G2 EIF6 ELF1 ELF3 ELK4 ELOF1 ELOVL1 ELOVL4 EMC2 EN1 ENO3 ENO4 ENPP6 ENTREP2 EPAS1 EPB41L1 EPDR1 EPHA3 EPHB4 EPN2 EPS8 EPS8L2 EPS8L3 ERBB3 ERBB4 ERGIC1 ERI1 ERICH3 ERMN ERMP1 ERO1B ERP44 ESM1 ESYT1 EVA1A EVA1B EVL EXD3 EXO5 EXOC7 EXOC8 EXOSC3 EXOSC7 EXT2 EXTL2 EXTL3 EZR F2R FA2H FADS1 FAH FAIM2 FAM110A FAM135A FAM13C FAM149A FAM163A FAM171A1 FAM181A FAM181B FAM199X FAM217A FAM219B FAM229A FAM237A FAM32A FAM81B FAM89A FAM8A1 FANCF FAP FARP2 FATE1 FBLN5 FBN1 FBN2 FBN3 FBXL16 FBXL17 FBXL18 FBXL20 FBXL3 FBXO10 FBXO32 FBXO47 FBXW11 FCER1G FCHO1 FCSK FEM1B FES FGD1 FGF2 FGFBP3 FGFR1OP2 FGFR3 FHL3 FKBP1B FKBP9 FLCN FLII FLRT2 FLT1 FMNL3 FMOD FN1 FNTA FOXF2 FOXJ2 FOXK2 FOXO3 FOXR1 FREM1 FREM3 FRMD3 FRMD5 FRRS1L FSCN1 FSTL1 FTSJ3 FUNDC1 FUT4 FXR2 FZD1 FZD2 FZR1 G6PC3 GAD1 GADD45B GADD45G GAL GALM GALNT10 GALNT13 GALNT18 GALNT2 GALNT9 GALNTL6 GAS1 GATD1 GCA GCNT3 GDF2 GDI1 GFI1 GGT1 GHR GHSR GIGYF1 GINS2 GINS3 GIPR GLB1 GLCCI1 GLT1D1 GLTPD2 GLUL GM2A GMDS GMPR GNA11 GNAL GNG12 GNGT2 GNL1 GNL3 GNL3L GNS GOLPH3 GPAT4 GPATCH4 GPC3 GPHRB GPN1 GPR153 GPR158 GPR161 GPR37L1 GPR6 GPR63 GPR85 GPS2 GPX8 GRAMD1A GRB2 GREB1L GRM1 GRN GSG1 GSX1 GUCY1B1 GUSB GXYLT1 GYS1 HABP2 HABP4 HACL2 HADH HAMP HAO2 HAPLN3 HAUS3 HBEGF HCN2 HCN4 HDLBP HEG1 HERPUD1 HFM1 HHATL HIC1 HIF3A HIPK4 HM13 HMG20A HMGB1 HMGN1 HNRNPR HNRNPUL2 HOMER1 HOXD4 HOXD8 HPRT1 HPX HRAS HSPA12B HSPA13 HSPA4 HSPA9 HSPB1 HSPBAP1 HTR1E HTR1F HTRA3 HUNK HUS1 IARS1 IARS2 IBSP ICMT IFFO1 IFNGR2 IFT27 IGF2R IGFBP1 IGFBPL1 IGSF9B IHO1 IK IL17B IL17RB IL23A IL6ST IL7R ILKAP IMPA1 INPP4B INSM1 INSM2 IPO11 IPO5 IQCH IQUB IRF3 IRF4 IRF7 IRF8 IRX1 ISL1 ITGA10 ITGA2 ITGA8 ITGA9 ITGB1 ITPK1 ITPR2 ITPR3 ITPRID1 ITPRIPL2 IZUMO1 IZUMO3 IZUMO4 JAKMIP2 JMJD4 JMJD6 JPT2 JUNB KANSL1L KASH5 KATNAL2 KBTBD2 KCNH2 KCNIP3 KCNIP4 KCNJ15 KCNJ8 KCNMA1 KCNMB1 KCNN4 KCNQ2 KCNS3 KCTD10 KCTD4 KCTD8 KDELR2 KDM5C KDM6A KDM8 KDR KHK KHNYN KIAA0319 KIAA1671 KIAA2013 KIF20A KIF21A KIF24 KIF7 KL KLF6 KLF7 KLHDC8A KLHL11 KLHL12 KLHL2 KLHL20 KLHL27 KLHL31 KPNA2 KREMEN2 KRR1 L3MBTL2 LAMA5 LANCL1 LAP3 LAPTM4A LAS1L LCLAT1 LCORL LDAF1 LEKR1 LEPROT LEPROTL1 LGALS3BP LGALS4 LGALSL LGI2 LGI3 LHFPL2 LHFPL6 LHX8 LIFR LIMS1 LIN52 LIN54 LIN7A LIN7C LINGO3 LINGO4 LINS1 LIX1L LLGL1 LLPH LMBR1L LMOD2 LNX2 LONP2 LOXHD1 LPAR2 LPP LRATD2 LRIG2 LRP12 LRP8 LRPPRC LRRC10B LRRC31 LRRC57 LRRC63 LRRC74A LRRC8A LRRC8C LRRIQ3 LRRIQ4 LRRTM4 LTA4H LURAP1L LUZP2 LVRN LYSMD4 LZTR1 LZTS2 LZTS3 M6PR MACROD1 MAD2L1 MAD2L1BP MAGT1 MAN1A1 MANSC1 MAP1A MAP1B MAP2K1 MAP2K3 MAP3K9 MAP6 MAP7D2 MAPDA MAPK1 MAPK15 MAPK1IP1L MARVELD1 MBD1 MBD4 MBOAT7 MCF2L2 MCFD2 MCM2 MCM6 MDFIC ME3 MED7 MED9 MEIOC MEIOSIN MEMO1 MET METAP1 METRNL METTL22 METTL23 METTL26 MEX3C MFGE8 MFSD12 MFSD2A MFSD2B MGAT1 MGP MICAL2 MID1IP1 MIER2 MIGA2 MINK1 MLLT1 MLPH MLX MLXIPL MMAA MMEL1 MMP2 MMP24 MMP9 MND1 MORC1 MORN2 MPI MPND MPPED1 MPZ MRAS MREG MRI1 MRPL10 MRPL17 MRPL3 MRPL57 MSH4 MSTO1 MTMR7 MTPN MTSS1 MUS81 MXD4 MYC MYCBPAP MYCL MYCT1 MYEF2 MYL7 MYLK MYMK MYRFL MYSM1 MZT1 NAA50 NADK2 NALCN NAPB NAV3 NBEA NBL1 NCAPD2 NCCRP1 NCK2 NCKAP5 NCLN NCMAP NCOA3 NDE1 NDFIP1 NDRG3 NDUFAF8 NECTIN4 NEFL NEGR1 NEK7 NEMF NETO2 NEXMIF NFASC NFE2L2 NFIC NFS1 NGLY1 NHLRC3 NID1 NID2 NIPAL3 NIT1 NKAIN4 NLRC3 NMBR NME9 NMT1 NMU NOCT NOVA1 NOX4 NPAS4 NPB NPHP3 NPHS2 NPLOC4 NPTX2 NPY1R NR0B1 NR5A1 NRDC NRN1 NSUN4 NSUN5 NT5DC1 NT5DC2 NTAN1 NTRK2 NUDCD2 NUDT1 NUDT12 NUDT6 NUFIP1 NUMB NUP214 NUP43 NUS1 NWD2 NXPH4 OARD1 OAT OCLN ODF1 OGDHL OGN OLFM2 OLFML2B OLIG1 OPLAH OPN3 OPRL1 ORAI2 ORMDL2 OSBPL10 OSGIN1 OSR1 OSR2 OSTF1 OTUD7A OTULIN OTX2 OVCH2 OXCT1 P3H1 P3H3 P3H4 P4HA1 PAFAH2 PAK1IP1 PAK4 PALB2 PANK1 PANX1 PAQR3 PAQR8 PARL PARM1 PARP6 PARP8 PARVB PAX5 PCDH9 PCGF1 PCK1 PCNA PCNX2 PCP4 PCSK1 PCYOX1 PDAP1 PDCD7 PDE4C PDE9A PDGFA PDGFD PDGFRA PDP1 PDZK1IP1 PDZRN4 PEA15 PEAK1 PELP1 PEMT PER1 PER3 PES1 PEX13 PFDN2 PFKFB1 PFKFB3 PFN2 PFN4 PGAM2 PGAP3 PGBD5 PGM1 PGRMC2 PHB1 PHC3 PHEX PHF6 PHYHIP PI15 PIDD1 PIEZO2 PIGR PIK3CB PIK3CG PIK3R2 PKD1 PKD2L2 PKP2 PKP3 PLAG1 PLBD2 PLCB1 PLCB2 PLCE1 PLEKHA1 PLEKHA7 PLEKHB2 PLIN2 PLN PLPP1 PLPP3 PLPP5 PLPPR1 PLS1 PLSCR3 PLXNB2 PMEPA1 PMFBP1 PNKD PNMT PODNL1 POFUT1 POFUT4 POLD2 POLH POLR1B POMGNT2 POSTN POU2F2 POU2F3 POU3F3 PP2D1 PPIC PPIF PPP1CB PPP1R13L PPP1R36 PPP1R42 PPP2CA PPP2CB PPP2R1A PPP2R2A PPP2R3B PPP2R5C PPP3CB PPP4C PRAF2 PRCP PRDX1 PRELP PRKAA2 PRKD3 PRMT1 PROC PROSER2 PRPF19 PRR11 PRR14L PRR36 PRRC1 PRRG3 PSAP PSD PSMD13 PSMD14 PSMD7 PSPH PTBP1 PTER PTGER3 PTGFR PTMS PTPN18 PTPRF PTPRN2 PTX3 PXN PYGB PYGL PYGO1 QPCT QRICH2 QSOX1 RAB11FIP4 RAB18 RAB22A RAB2B RAB35 RAB36 RAB39B RAB3D RAB3GAP2 RAB42 RAB5A RAB5B RAB9B RABAC1 RABL3 RAC1 RAC2 RAD51 RAE1 RALYL RAMP1 RANGRF RAP1A RAP2B RARRES1 RARS1 RASA4B RASAL1 RASGRP1 RBBP8 RBM19 RBM20 RBM26 RBP2 RBP7 RBPMS RCC1L RCC2 RCN2 RCSD1 RECK REEP1 REEP5 RELL2 REM1 REM2 RET RETN REV1 REV3L REXO4 RFESD RFX1 RFX2 RFX7 RGMA RGS1 RGS2 RGS7 RHCG RHOJ RHPN2 RIBC2 RILPL1 RIMS1 RIN3 RINT1 RIPOR3 RIT1 RMDN2 RNASEH2B RNF139 RNF14 RNF146 RNF181 RNF182 RNF185 RNF2 RNF223 RNF32 RNF4 RNF8 RNPEPL1 RNPS1 RPF1 RPGRIP1L RPL26L1 RPL7L1 RPLP1 RPN1 RPS15A RPS6KA2 RPS6KA5 RPS6KA6 RPUSD1 RRBP1 RRM2 RRM2B RRP15 RRP1B RRP36 RSBN1L RSL1D1 RSPH9 RSPO2 RSRC1 RTN2 RUFY3 RUNDC1 SACK1D SACK1F SAG SALL4 SAMD10 SAMD4B SAP30BP SAPCD1 SAPCD2 SAR1B SAT1 SCAMP5 SCCPDH SCD SCEL SCFD2 SCG2 SCGN SCLT1 SDAD1 SDC1 SDC2 SDCBP SDHAF3 SEBOX SEC11C SEC14L2 SEC14L5 SEC23IP SEC24C SEC61A1 SELENOF SEMA3D SEMA3E SEMA4G SERINC1 SERINC3 SERPINF1 SERPINF2 SESTD1 SET SETD4 SFR1 SFRP5 SGCA SGCE SGO2 SGSM2 SGTB SH2B3 SH3BGRL SH3D19 SH3GLB1 SHH SHISA2 SHISA5 SHMT2 SHROOM4 SIAH2 SIGIRR SIGMAR1 SIK1 SIPA1 SKA2 SKIC2 SKIC3 SKIL SLBP SLC12A1 SLC12A3 SLC12A6 SLC12A8 SLC13A2 SLC15A2 SLC16A1 SLC16A12 SLC16A14 SLC16A4 SLC17A9 SLC18A2 SLC25A10 SLC25A18 SLC25A20 SLC25A36 SLC25A38 SLC25A4 SLC25A40 SLC25A47 SLC26A2 SLC26A4 SLC26A8 SLC27A1 SLC27A3 SLC2A1 SLC2A10 SLC2A13 SLC30A10 SLC30A5 SLC33A1 SLC34A1 SLC35A4 SLC35F3 SLC35F6 SLC39A14 SLC39A3 SLC39A5 SLC39A7 SLC39A8 SLC41A3 SLC45A1 SLC47A1 SLC4A11 SLC4A1AP SLC4A3 SLC4A8 SLC51A SLC52A2 SLC5A12 SLC60A2 SLC6A19 SLC6A2 SLC6A7 SLC7A11 SLC7A6 SLC7A8 SLC7A9 SLCO1B3 SLIT2 SLX4 SMAD3 SMAD4 SMARCA1 SMARCAL1 SMC1B SMC2 SMCO3 SMIM11 SMIM19 SMIM3 SMIM5 SMTNL1 SNAP23 SNRNP48 SNRPA SNTB1 SNTN SNX12 SNX19 SNX27 SNX6 SOD2 SOD3 SORBS2 SORCS2 SOS2 SOX18 SOX21 SOX4 SPAG8 SPATA13 SPDEF SPEN SPG11 SPIDR SPIN1 SPINK2 SPMIP10 SPOCD1 SPOCK2 SPOUT1 SPPL2B SPRYD4 SPSB1 SPTBN2 SPTBN5 SPTLC1 SPTSSA SQOR SRD5A2 SRF SRGAP3 SRM SRP72 SRPX2 SRRM2 SRSF10 SRSF3 SSR1 SSR3 SSTR2 SSUH2 SSX2IP ST3GAL2 ST3GAL4 ST6GALNAC3 ST6GALNAC5 ST8SIA6 STAB1 STAC STARD13 STC1 STK11 STPG4 STRIP1 STRIP2 STT3A STT3B STX1A STX8 STYX SUCLA2 SULF2 SULT2A1 SUMO1 SUPT7L SURF2 SUSD6 SV2C SYCE2 SYCE3 SYCP1 SYNGR1 SYP SYT10 SYT15 SYT17 SYT2 SYT3 SYT5 SYT7 SYTL3 SYTL5 TAB2 TAF10 TAF11 TAF12 TAFA4 TAGLN TAMALIN TAPBP TBC1D10A TBC1D15 TBC1D20 TBC1D2B TBC1D30 TBC1D32 TBCA TBCE TBX18 TBX4 TBX6 TC2N TCF19 TCN2 TCOF1 TCTA TDRD1 TDRD6 TDRP TEK TEKT1 TEKT4 TENM2 TENT4B TERB1 TERF2 TERT TES TESK2 TEX261 TFCP2L1 TFDP2 TFR2 TGFB1I1 TGM2 TGOLN2 THAP5 THBS3 THG1L THSD4 THY1 TIAM2 TIMM50 TIMP2 TINAGL1 TIPE1 TIPE3 TK1 TLCD2 TLCD5 TLE5 TLK2 TM4SF5 TM9SF1 TMBIM6 TMC4 TMED10 TMED2 TMED6 TMED9 TMEM100 TMEM106C TMEM108 TMEM109 TMEM125 TMEM139 TMEM150C TMEM158 TMEM165 TMEM167A TMEM178A TMEM196 TMEM209 TMEM215 TMEM238 TMEM240 TMEM244 TMEM26 TMEM267 TMEM269 TMEM33 TMEM38A TMEM43 TMEM50A TMEM59 TMEM63C TMEM80 TMEM82 TMEM88 TMEM9 TMEM98 TMEM9B TMTC2 TMUB2 TNFRSF21 TNFSF10 TNIP3 TNRC6B TOM1L2 TOP1MT TOP3B TOPAZ1 TOR1AIP1 TOR3A TOR4A TOX3 TPH2 TPM3 TPP2 TPPP3 TRAF3IP2 TRAK2 TRAM1 TRAPPC9 TREH TRHDE TRIL TRIM28 TRIM44 TRIM54 TRIM59 TRIM9 TRIQK TRMT10B TRMT2A TRPA1 TRPM3 TRUB2 TSC1 TSC22D3 TSEN54 TSGA10 TSPAN16 TSPAN17 TSPAN3 TSPAN31 TSPAN6 TSPOAP1 TTC13 TTC24 TTC28 TTC29 TTC9B TTLL2 TTLL6 TTYH1 TTYH3 TUBAL3 TULP2 TUSC2 TWF1 TWNK TWSG1 TXLNA TXNDC5 TXNIP TYMP TYW5 UBA2 UBAC2 UBAP1L UBASH3A UBE2B UBE2H UBE2W UBP1 UBQLN1 UBXN2A UCN UFM1 ULK3 UNC119B UNC13B UNC45B UNC5A UNC80 UNC93A UPK1A USP10 USP13 USP22 USP30 USP36 USP43 UTP25 UTRN UTS2R UVSSA VANGL1 VAPA VASN VAT1L VAV1 VAV3 VCAN VDR VGLL2 VGLL4 VILL VIM VPS13A VPS13C VPS13D VPS26A VPS41 VPS51 VSIG10L2 VSTM2B VSTM4 VWA1 VWA7 VWC2 VWF WAPL WARS1 WDR11 WDR25 WDR46 WDR48 WDR74 WEE2 WFDC1 WIPI1 WLS WRNIP1 WTAP XDH XKR8 XPOT XPR1 XRCC5 YBX2 YIPF4 YIPF5 YME1L1 YTHDF1 YWHAB YWHAQ ZBTB35 ZBTB43 ZBTB6 ZC2HC1A ZC3H10 ZC3H15 ZCCHC17 ZDHHC2 ZDHHC3 ZFAND5 ZFP36 ZFR2 ZFTRAF1 ZHX2 ZHX3 ZIC2 ZMAT4 ZNF341 ZNF503 ZNF516 ZNF541 ZNF683 ZNF865 ZNRF2 ZP2 ZPLD1 ZSWIM4 ZWILCH
